Paper: PMC3209649
Gene lists read by software from the paper's tables and supplementary files (Rummagene). Names were converted to human gene symbols, whatever the organism studied; row order is not kept.

Column: supp_007831_DMM007831TableS7.pdf-1-RPL7A
Caption: Supplementary Material
Genes (10): RPL8 RPL9 RPS10 RPS18 RPS2 RPS21 RPS3 RPS5 RPS7 RPS8

Column: supp_007831_DMM007831TableS9.pdf-0-Gene_name
Caption: Supplementary Material
Genes (15): AKT2 ANGPT1 CCNB1 MAPK1 MAPK3 MAPK8 MDM2 NBN NFYA NLK RPL19 STAT3 STMN1 TGFB1 TP53

Column: supp_007831_DMM007831TableS4.pdf-0-RPL7A
Caption: Supplementary Material
Genes (12): RPL8 RPL9 RPS10 RPS12 RPS18 RPS2 RPS21 RPS3 RPS5 RPS7 RPS8 RRM1
